Paper: PMC4152939
Gene lists read by software from the paper's tables and supplementary files (Rummagene). Names were converted to human gene symbols, whatever the organism studied; row order is not kept.

Column: v1.xml-Table_2-Gene
Genes (88): ACTC1, ACVR2B, AGGF1, ALX3, AMER1, ARX, ATIC, ATRX, B3GLCT, BCOR, BMPR2, CACNA1C, CCBE1, CCNQ, CFC1, CHD7, COL18A1, COL2A1, CREBBP, CRELD1, DHCR24, DHCR7, DLL3, DPM1, DTNA, ESCO2, FBN2, FGD1, FGFR2, FLNA, FLNB, G6PC3, GLI3, GPC3, HCCS, HOXA1, HRAS, IGBP1, KCNJ2, LBR, LEFTY2, LMNA, LRP5, MED12, MGAT1, MID1, MKKS, MKS1, MYCN, MYH11, MYH6, NF1, NIPBL, NKX2-5, NOTCH1, NPHP3, NSD1, NSDHL, PAX3, PQBP1, PRKAG2, PRKAR1A, PTEN, RAB23, RBM10, RECQL4, ROR2, RPS19, SALL1, SALL4, SETBP1, SIX6, SLC29A3, SNX3, SOX2, SOX9, TBX1, TBX20, TBX3, TBX5, TFAP2B, TP63, TWIST1, UBR1, VPS33B, ZEB2, ZIC3, ZMPSTE24
